Paper: PMC5635060
Gene lists read by software from the paper's tables and supplementary files (Rummagene). Names were converted to human gene symbols, whatever the organism studied; row order is not kept.

Column: 41467_2017_991_MOESM1_ESM.xlsx-Sheet1-Supplementary_Data_1_List_of_CNVcor_and_METcor_genes
Caption: next identified the positively correlated gene signatures for DNA copy number (CNVcor, n = 8**1**)  Supplementary Data 1
Genes (806): MLF2, SLC25A4, CHMP7, SNX16, PHACTR4, ZNF281, UGGT2, DUSP16, RBM12B, MACO1, GTF2F1, RTTN, DHDDS, CAMK2G, MED4, WWP1, PAFAH1B1, SSX2IP, UBL5, ATP6V1D, DEPTOR, YTHDF3, TRIP11, PLEKHG3, PABPC1, CTSB, PRMT7, ZYG11B, SDHB, MGST2, ERMP1, TTC19, POLB, PPP2R5E, SS18L1, NRBP2, ATAD3A, SDHAF3, MTSS1, DLST, HAUS8, FBXO8, H4C3, MTAP, DDA1, HSBP1, LRRC1, EXOSC6, SERPINA1, PIGL, FLII, SLC25A25, ATP9B, RPAIN, SLC27A1, MIPEP, MAN2B1, CMAS, PIN1, RSBN1, HMGCL, ASAP1, PDS5A, OPLAH, SRP9, DDX47, LIN9, TATDN1, ALDH18A1, CD46, TOR1B, TPD52, SDCBP, CDK6, SLC35B4, ATXN3, RMND5B, THOP1, E2F5, MRPL4, UBXN6, PAICS, GRINA, SERPINA11, DUS3L, GALE, ANKFY1, IMMP2L, PCNX1, COPB1, ZNF395, DPH5, CSPP1, UBALD1, DDX19B, ADSS2, ICMT, AKAP10, ATP13A1, COPS3, COLGALT1, GATB, HAGH, PINK1, FIS1, DBT, NTHL1, KPNA6, TYSND1, REXO2, DECR1, TRAPPC2L, PTMS, ARPC1A, SLC30A7, DUS2, MTFR1, ANKRD46, ATAD1, MGAT2, PIP4P2, ALKBH7, LTBR, ZNF653, SERF1B, GMNN, CLEC16A, MON2, CHCHD7, STK3, PALLD, PTPRK, FASTKD3, DSTYK, MED6, AK2, RERE, SIGMAR1, FARSA, CCDC28A, DHRS7B, DAPK3, RRAGA, GLDC, KIF13B, MICOS13, TAF12, DAAM1, SHC2, TRMT1, MTERF3, ARCN1, CXCL16, JUND, MRPS28, MYO6, CPSF2, TRAM1, STAU2, SDHA, NFKB1, EBPL, HIGD2A, B4GALT1, OTULIN, LPCAT3, DDX59, TRIM4, UBAP1, PALS1, CCT3, PMP22, WDR19, CYB5R1, USP16, TBC1D7, MAP1S, SEL1L, ZMYND15, JUNB, BPNT1, ZNF706, PROX1, ARMC1, NR5A2, DNAJA3, NUP214, TRAPPC5, NAP1L5, EMG1, TATDN3, MAP3K7, SUGP2, TPRG1L, TMX1, L2HGDH, NME3, POLE2, EBAG9, RABGGTB, EEF1D, COX10, TM6SF2, DRG2, UBR5, DDX24, GSTM1, NDUFA7, CUL4A, GTF2E2, RIPOR1, CDC40, UCHL5, MARCHF2, ANGEL2, CHERP, ZC3H3, TBCD, ELP3, ITIH3, SF3B3, MAD2L1BP, CIAO2B, P2RY11, POLRMT, TTC13, CASD1, LACTB2, MOAP1, TCF25, RPA2, NSMCE2, FNTB, GFOD2, GLYR1, CPT2, PEX2, CDC37, MLYCD, PRPF8, EXOC6, CHD7, PMPCB, LSM7, ARMC6, NFIB, SLC25A23, EPHX2, SLC25A29, ZFAND1, AMZ2, LRATD2, NUMB, TBL3, PLEKHA2, BBX, TMEM33, LMO7, DERA, SLC39A4, REXO4, DCTD, UROS, SDC2, TLE6, ALDH3A2, SRR, CPQ, MSRA, CREB3L3, TXNDC11, SHARPIN, EFR3A, CYP51A1, CARM1, ANKRD49, LYN, ACADVL, SLC52A2, ARF1, XAF1, STX10, COG3, RIGI, TLE5, WDR36, PYCR2, SYNJ2BP, AP1G1, CYTH1, RAD21, RPL36AL, UBIAD1, FASTK, SPSB3, MRPL13, SHMT1, ASCC1, ZNF250, RHOBTB3, LYPLA2, FOXJ2, XKR8, WRN, TECR, TRAPPC1, SRD5A1, MIIP, LARP7, MED30, OCEL1, KLHL8, GOLGA7, MAF1, EXOSC4, PLA2G12B, INTS10, CALD1, NAA15, CCDC127, BLOC1S5, APEH, MPND, NPC2, TBC1D31, ATP6V1C1, CALM1, SLC35A1, MBTPS1, TMED5, AP3D1, CDC42BPB, TOR1AIP1, NDUFC1, STOML2, SH2D4A, IFNGR2, ETNPPL, MRPL28, TRIM8, CNDP2, ATP6V1B2, SQLE, LAMP1, NUDT9, ALDH6A1, ZBTB48, EIF3G, MRPL55, TRAPPC9, GNG7, NSL1, PLRG1, RAB8A, SFXN4, PPP3CC, BUD31, PRKCSH, DNAJB1, OSGIN2, ZCCHC7, CCDC124, MRM3, DNAJC8, TBPL1, PARK7, SLC25A13, ATAD2, RB1, CHAMP1, TRADD, ELOC, PPP1R16A, LRBA, UQCRC1, ZNF707, DLD, GALC, RPRD1A, DYM, DEF8, ZNF20, GATAD2A, ZNF696, PFN1, HNF4G, ZNF277, CYC1, HACL2, TTC3, KCTD3, SDAD1, DHODH, WDR46, UBE2Q1, NUDT2, RCBTB1, RNF4, NUBP1, IMPA1, TMEM70, TMEM205, ATG2A, PCID2, STAP2, APTX, LSM1, AP3M2, ZZEF1, EPHB4, MRPL43, MICU1, CENPF, WDFY2, SETDB1, VDAC3, GALT, ISCA2, MRPS31, ACOT2, MEPCE, ZNF358, FBXO38, ADCK5, SKP1, TAT, MED26, ZFYVE26, LONP1, RNF126, ATG12, PIAS4, NOC2L, TRAP1, NDUFB7, MFSD8, PREP, CRB3, CCDC90B, CDC16, GNA11, GLRX5, ATP6V1H, GFUS, SLC25A42, MRPS15, ADIPOR1, POLR2J, SPAG7, CENPL, NENF, PHF1, HADH, ALDH4A1, TUSC1, RFNG, WDR18, ARMC10, PSMA1, MTDH, SYBU, TIGD2, GLG1, EIF3H, BST2, GLI4, DNM2, PEX7, CCNI, COMMD5, GPATCH2, BTG1, MT1E, ANKRD24, YWHAZ, CDK5, PEX14, MGRN1, TCEA1, CBLL1, TXNDC16, LTV1, UQCRB, VPS28, TMED1, WARS1, CYB5D1, DESI2, SYF2, SERBP1, PTK2, DERL1, RO60, HINT2, ESD, VMO1, TP53INP1, DPY19L4, COX6C, IRS2, TNFRSF11B, KARS1, KIF14, RPL36, ATP5F1D, IL32, DDX49, RCOR3, TYK2, TICAM1, BRI3, RPL13, RAB23, AIG1, OTUD6B, PDLIM3, KLHDC4, RSPH3, MOSPD3, DHX38, ASGR2, GPAA1, UPF1, DHX33, PARP1, LUC7L, PHF11, FUCA1, MFN2, HEBP2, HTRA1, ATF7IP2, DHRS12, HDDC2, NAXE, MRPL15, NR2C2AP, PPP2R5C, DECR2, WASL, SERPINA6, RABEP1, SLC39A14, PLEK2, WRAP73, FUCA2, DICER1, FAM20C, TNFRSF1A, TULP4, SNTB1, ITIH4, MPDU1, MGAT1, ZNF7, DHRS7, C3, EEF2, AZIN1, H2AJ, ARV1, NUDT16L1, PPP1R3C, MTOR, GRAMD2B, SCAMP3, WBP11, DMAC2L, RARS2, RNF167, ALG9, HNRNPDL, ATP7B, KLHL12, PHF10, PPP1R13B, ACOT4, CPNE3, NR2F6, NUDT18, FAM91A1, MRPL54, NRAS, VPS4B, GNPAT, AKAP8, OXR1, CLYBL, ZKSCAN3, CEP43, C1S, RCL1, SLC9D1, GEMIN4, YJU2B, NDST2, ETFDH, CWC15, PCMTD1, LRRC47, SLC2A4RG, RPS20, KDM5B, CENPV, MAPRE2, VEZT, ACO1, UBE2K, ZZZ3, ACBD3, CEP350, PSMB6, AKT1, RIPK2, ZGPAT, ATP5IF1, PHYKPL, DCAF12, ELAC2, DCAF5, CASP3, RAB2A, CLPP, NDUFA11, FARP1, CLN5, KCTD9, ZNF177, TFDP1, ERRFI1, KATNA1, BPNT2, ICAM3, NOL6, MED16, TMUB1, PRG2, GRHPR, MAD2L2, ANTXR2, PEX1, ZBTB41, KRIT1, DUS4L, DNAJA1, PSMC6, EXOC3, CSNK2B, FAM13A, ANKRD54, BET1, SRSF5, UCHL3, PPAN, PHF13, DDHD2, CYP4F12, ZNF800, MSRB1, TERF1, PNPLA6, TMEM181, MOB3B, DUS1L, GLO1, PAG1, IPO5, E2F4, TESK1, AHI1, NBN, COQ6, ZNF317, VCAM1, GPR108, GBE1, ABCC6, UBE2D3, EIF4G3, ME2, ELOB, GSR, MCOLN1, NFX1, ERO1A, NIP7, BLOC1S4, ZSCAN16, ALG6, FEM1A, TXNRD2, ENO1, AK3, DHPS, PSME3IP1, CAPZA2, CFI, COPS5, SCO2, GCDH, RNF19A, ZNF212, PAPSS2, ZFHX4, FAM234A, PHF14, EXOSC2, RSL1D1, RWDD1, ZSCAN9, APBA3, COPE, MAP7, CDCA2, PGLS, PSMB10, SERPINA5, UBAC2, DERL2, CYB5D2, STN1, SCRIB, MIEF1, PTDSS1, CNKSR3, FAF1, PSMC2, MRPL51, NAGPA, GADD45B, SNX14, SCARB2, ANGPTL4, MYC, TMEM64, MAN1C1, TDO2, GGH, MAL2, NOAZFP, MPRIP, ZFAND5, PNPLA2, APRT, EXTL2, RPL7, AKAP7, ERH, SEMA4G, EIF5, FOXO3, PTEN, FBXW4, ENY2, RB1CC1, ZFYVE21, RPL18A, FAM20B, VCPIP1, AMDHD2, SMOC1, TICAM2, PSEN2, AIFM2, FBXL15, STK24, NUP37, KLHL21, SLC39A3, RANBP10, GRSF1, TSNAX, RASD1, HP, CCDC25, COMMD6, PON2, ZNF410, ADCY9, SHROOM3, NECAP1, C1RL, PHTF1, EIF3E, ZW10, EDC4, LAPTM4B, TNFRSF10B, NCOR1, CD2AP, UHMK1, DCUN1D2, F12, KHDRBS3, ALPL, TMEM126B, ARFGEF1, STX3, MAST3, TERF2IP, VTA1, RRS1, KEAP1, RPL30, REEP5, PDE12
